Paper: PMC8072148
Gene lists read by software from the paper's tables and supplementary files (Rummagene). Names were converted to human gene symbols, whatever the organism studied; row order is not kept.

Column: fimmu-12-640778.nxml--Gene
Caption: used as an internal control. The primer sequences of target genes are shown in **Table 1**  Primers and expected sizes of PCR products of target genesANGSFNDAAM1DPP4FABP7IL10RAMERTKMSNC3GAPDH
Genes (10): SFN, FABP7, DAAM1, GAPDH, IL10RA, ANG, MERTK, MSN, C3, DPP4
